Paper: PMC13754600 (part 9 of 10)
Gene lists read by software from the paper's tables and supplementary files (Rummagene). Names were converted to human gene symbols, whatever the organism studied; row order is not kept.

Column: 43587_2026_1247_MOESM7_ESM.xlsx-ECM_glycocalyx_signatures-Unnamed_1
Genes (55): ST8SIA1 B3GNT3 B3GNT6 B4GALT3 B3GALT2 B4GALT5 GALNT3 B3GNT8 GALNT10 GALNT1 ST8SIA2 B4GALT4 ST6GALNAC1 ST3GAL2 ST6GALNAC5 C1GALT1C1 ST3GAL5 GALNT16 B4GALT7 GALNT11 GALNT4 ST3GAL4 ST6GALNAC2 B3GALT1 ST8SIA5 GALNT2 ST8SIA6 GALNT17 GALNT13 B3GALNT1 B3GALT6 GALNT7 GALNT8 B3GALT4 B3GALT5 GALNT15 B4GALT1 GALNT14 C1GALT1 ST3GAL3 ST8SIA4 ST6GAL2 ST8SIA3 ST6GALNAC6 GALNT9 ST3GAL6 ST6GAL1 ST3GAL1 GALNT5 B4GALT2 B4GALT6 ST6GALNAC3 GALNT18 GALNT6 ST6GALNAC4

Column: 43587_2026_1247_MOESM7_ESM.xlsx-ECM_glycocalyx_signatures-Unnamed_3
Genes (202): MATN1 FN1 COL6A2 ELN FBLN7 LAMB1 COL12A1 IGFBP6 EDIL3 SMOC2 MFAP1 LAMC2 SPON1 ZPLD1 NTN3 LAMB3 FNDC8 PXDNL COL10A1 SLIT1 NTN4 IBSP COL4A2 MEPE HMCN2 FGA VWA7 COL8A2 RSPO3 IGFBP7 OTOG FBN3 LAMA1 CRELD1 VWCE RELN COL1A2 VWA1 IGFBP3 COL4A3 COL27A1 HMCN1 POSTN MATN4 LAMB2 COL5A2 COL6A1 LGI1 NID2 TNXB FBN1 SPARCL1 COL18A1 COL17A1 FBN2 CTHRC1 TNR LAMC1 VWA3A TECTA EMID1 COL20A1 LTBP1 FRAS1 SLIT3 COL4A4 COL2A1 COL23A1 COL11A2 PXDN LAMB4 OTOL1 LAMA3 MATN3 ZP2 THSD4 LAMA4 TNN LRG1 FNDC1 VWA5B2 COL6A6 FBLN1 NTN5 TINAGL1 CILP ADIPOQ MGP EMILIN3 LAMA5 SRPX2 IGFBPL1 PCOLCE VWA5A CRISPLD2 COL14A1 ECM2 NELL1 CRISPLD1 VWA3B COL9A1 IGFBP2 MFGE8 SLIT2 ECM1 TINAG SNED1 COL4A6 FBLN5 EMILIN1 MMRN2 MATN2 COL8A1 CILP2 CRIM1 COMP MXRA5 COL22A1 COL13A1 IGFALS LGI4 NTNG1 FGG VWDE ABI3BP COL16A1 COL4A1 GAS6 TNC AEBP1 COL11A1 CRELD2 COL26A1 LGI2 ZP1 MFAP2 AGRN VWA5B1 COL5A3 EFEMP1 SBSPON EYS NID1 COCH COL9A2 COL4A5 EFEMP2 AMBN MFAP3 RSPO2 COL3A1 COL25A1 ZP4 ELSPBP1 MMRN1 PAPLN NPNT COL24A1 COL21A1 LAMC3 DPT COL19A1 TGFBI SPARC EMILIN2 MFAP5 LAMA2 LTBP3 IGFBP5 VIT FNDC7 COL15A1 FGB VTN COLQ VWF SMOC1 BMPER VWA2 THBS3 COL6A5 THBS2 NTN1 LTBP4 FBLN2 LTBP2 COL1A1 COL9A3 IGSF10 SPP1 SVEP1 MFAP4 THBS1 COL7A1 TSPEAR NTNG2 NELL2 COL6A3 COL28A1 COL5A1 PCOLCE2 DMP1

Column: 43587_2026_1247_MOESM7_ESM.xlsx-Ambient_RNA_gene_list-Unnamed_1
Genes (105): MT-ND1 MT-CO3 EEF1A1 MT-CYB MT-ND3 MT-ND4 MT-ND5 CYP4F3 RPS15 APOH HBA2 SCGB2A1 TNNI3 FTH1 CYP3A43 MYH7 SCGB1D2 CYP27A1 SFTPC SCGB1A1 HBZ SCGB1D1 MYBPC3 DOCK4 MT-ND6 CPS1 MT-ATP8 ORM1 CRP TPT1 SLC8A1 CYP4V2 RPL7 SMCR8 CHN1 SPATA22 A2M HBB RPS19 SAA1 APOA1 CYP3A4 SFTPD CYP2E1 SERPINA1 ALB NRGN CYP4A11 RPS27 RPL13A RPL15 CYP2A6 CYP2C8 FGG CYP3A5 TTR TNNC1 HBG1 FTL PTPRT HBG2 SCGB3A1 HBD MT-ND4L TNNI1 SCGB1D4 APOC1 MT-CO2 MT-ATP6 FGB HBE1 RPLP1 SCGB1C1 MT-CO1 RPL3 SCGB2B2 MT2A ASGR1 RPL18A RPS18 RPL21 RPL41 TNNI3K HBA1 FGA RYR2 MYL2 TNNT3 CYP2C9 MT-ND2 KRT14 SCD APOC3 TNNT2 SCGB2A2 SAA2 TTN HP TMSB4X SCGB3A2 CYP2B6 RPS12 SFTPB APOA2 CYP2A7

Column: 43587_2026_1247_MOESM7_ESM.xlsx-MERFISH_gene_panel-Unnamed_1; 43587_2026_1247_MOESM7_ESM.xlsx-MERFISH_gene_panel-Unnamed_2; 43587_2026_1247_MOESM7_ESM.xlsx-MERFISH_gene_panel-Unnamed_3
Genes (441): APLN FBN1 LTB MCAM CDH5 CD58 IL2 GALM LMCD1 IL13 SPI1 CD80 VWF NR4A1 EGR2 IL6 SELL RB1 LYVE1 CCL26 HEY1 CHUK HAVCR2 SERPINA5 IL7R IGFBP6 VEGFA VCAM1 NECTIN2 THY1 CD93 FGFR1 XCL1 IL2RA POSTN KDR RARRES1 MFAP5 CD207 BACH2 IL26 ICOSLG TRPA1 FABP4 SLC6A6 JAK2 CTLA4 CLEC14A CHI3L2 CD3G PLXND1 CCR10 ITGA1 ICAM1 CD86 LMNA CEACAM1 IL15RA IL18 MYL6B PROX1 CBLB UBD SGPP2 CD274 PDPN LAMP3 TLN1 PPP1R16A CCR1 CCL14 QKI NFKBIA COL4A2 YES1 PVR IFI6 GATA3 RELB CCL18 CREBRF FAS SEMA3A TP53 PIEZO1 NKG7 SDC3 BIRC3 COL18A1 MAF CLEC9A CCDC80 ITGA7 FOXP3 PDCD1 COL1A1 CCR6 CCL17 TCF7 IL23A LAMC1 MIF CHI3L1 CXCL16 ATXN1 KIT ACKR1 CRABP1 IL1B MS4A1 TLR4 MYH10 BCL6 COL3A1 COL11A1 TGFBR2 REG1A ITGAE LTBP4 PTGDS NR4A2 KHDRBS3 DNMBP ADGRE5 NFKB1 IL3 RELA LYZ COL4A1 TEAD1 FGF7 IL6ST PXN LUM CXCL12 ACE SEMA3G CDKN1A TSC22D1 CD226 IGF1 ADIRF IRF8 MLANA SPARCL1 PTPRC ROCK2 STAB1 CTNNA1 KLF12 CD4 RARRES2 CTSC PAWR JAK1 BCL2 AREG MATN4 PLA2G2A FCER1A C3 CHIT1 ITGB5 SIRPA AXL IGFBP3 ID1 CD163 TGFB1 TGFB2 MADCAM1 ASS1 TIMP2 MYL2 TOP2A PMEL ITGA6 TIMP3 MRC1 NENF PDGFRA IL17A MMP12 SREBF1 FBP1 SNRPB NR2F2 MYLIP TNFRSF18 HOXA10 CCR4 ITGA2 CD40LG TBX21 HLA-F CCL1 NFKB2 CERK IL18BP NCAM1 FBLN5 TNFRSF10A MMP2 ITGAM ID3 HLA-DRB5 IFIT1 PRF1 ZFHX3 ADAMDEC1 MFAP4 FLT3 LGR5 TNFSF4 RGCC MYLK CD14 CD3D CD74 ROCK1 LIMK1 CXCL10 CXCR4 IRF4 CSF2 LTA PDGFRB IFNG LAMA2 CD48 SPP1 HES1 UBE2C CXCR6 MKI67 RORA LAG3 COL6A1 TNIP1 FEZ1 RNASE1 CD36 F13A1 CMKLR1 HNRNPLL LGALS9 RGS5 CD1A VCL CD5 SELP LAP3 RALA S1PR5 TSPAN7 CD2 TNFRSF9 TCF4 YAP1 NR4A3 APAF1 PAK1 CCL13 FCER1G APOE TNFRSF14 PTPN1 SORBS1 STAT3 CD55 ISG15 ITGAX TREM2 TNF PSME2 LDLR CD300LG FMO1 TPM2 TNFSF14 STAG3 CXCR3 ITGA5 CTSA LILRB4 ITGB1 TIGIT TP53INP1 IL33 CCL20 TANK FN1 CDKN2A IL22 ALDH1B1 CCR5 CXCL3 CD8A SEMA3B EBF1 VEGFB SLIT2 MYH11 STAT1 CASK TSLP TUBB CYBB SEMA4D TNFSF9 CCR7 MYL5 CX3CR1 TEAD2 CD40 TNFSF10 IL10 CCRL2 TFF3 ACKR3 CCDC3 FAP ICOS TGIF1 NTAN1 RERGL CD81 RBPJ ITGB2 ITGB4 CLEC4C SELE TRPV4 GBP5 ID2 RGS16 CD8B CD28 IL1A LTBR ITGA4 KCNK1 KLF6 BHLHE40 RAC1 COL6A5 CCL21 MYL3 TNN CMKLR2 SEMA4A LAMA3 PPARG CKS2 RICTOR PPP1R12A RUNX2 CNN1 SSUH2 CHN1 PIEZO2 CCL27 IL12B RNF187 BTBD9 ETS1 MAPK1 WWTR1 CTSH CD34 PDGFD CCL19 MSR1 IL3RA EFNA5 CSF1 GADD45B FYB1 IL32 SLAMF7 CPE PRDM1 AHR HLA-DRA ALPL DAPK2 DCSTAMP KLF5 ELN TNFRSF4 CREBZF SERPINB4 CD44 TRPM7 MFAP2 LAMB1 DIAPH1 BTNL9 EGFL7 COL2A1 NME1 GZMB CCL22 CFLAR IFIT3 CXCL9 TESC GCH1 FCGR3A COL1A2 BTLA APCDD1 CLU CCL2 IKBKG CD1C TNC APOL3 LIFR MYL4 TFEC FLT1 RORC PECAM1 MAMDC2 RAN CLEC10A XCR1 HLA-DQA1 PGF CCR2 ZNF683 REL CCNG2 VAV3 CD69 S1PR1 CDH26 FOLR2 RUNX3 MYH9

Column: 43587_2026_1247_MOESM7_ESM.xlsx-MERFISH_gene_panel-Unnamed_9; 43587_2026_1247_MOESM7_ESM.xlsx-MERFISH_gene_panel-Unnamed_10; 43587_2026_1247_MOESM7_ESM.xlsx-MERFISH_gene_panel-Unnamed_11
Genes (6): ACTA2 LGALS3 ANXA1 GABARAP AQP3 FABP5

Column: 43587_2026_1247_MOESM8_ESM.xlsx-HUVEC_sign_senescenceGenes-Unnamed_1
Genes (324): IL33R UHMK1 CARD8 NDUFS4 UCHL1 JUN EIF6 PMAIP1 RTL8C PXN MDM2 DUSP4 SH3BGRL3 SELENOW RRM2B ISG15 RGMB CHPF2 PXDC1 KATNAL1 SCO2 PALM2AKAP2 ECI2 TAOK3 SAMD4A LAMA5 CDKN1A ATOSB SRPX MAP1LC3B CD9 SLC16A3 RNF121 PLEKHG4 MMP1 RAB3B ZMPSTE24 NR2F1 ICAM2 ACTA2 ATP6V0E1 TRAPPC1 PEAR1 ERCC1 PHLDA3 TNFRSF10B GNS PLOD3 SGK1 PLK2 FKBP1A INSYN2B MGAT4B ATOX1 VAT1 CITED2 P4HB IGF2BP3 DLG1 TUSC2 ASAP1 DNASE1L1 ECSCR RAB11FIP5 COL5A1 HGS RNF149 JAG1 AXL FNDC3B EXT1 SLC43A2 HPCAL1 BSG TPP1 ROBO4 SMAGP LAPTM4A ARHGAP22 RTN4 EPHA2 ITGA2 NAV2 ADAM19 PTX3 MMP14 SMURF2 ACTN1 SLC20A1 ARL8A LAMB2 APOBEC3C DGKA CSRP1 PLXNA2 RASSF3 GLIPR1 CEP170B CTXN1 CXCL8 PRNP HIC1 NDST1 KCNMA1 MXD4 TNIK SLC38A2 G0S2 FADS3 CLEC11A LYPLA2 RAB32 GALNT6 CXADR SEPTIN9 PTPN14 TMEM181 ANXA6 KIF3C QSOX1 HGSNAT SPOCD1 GDF15 PFKFB3 RGS5 PSAP CLMB MYL6 POLR3G FLNB ANXA2 ANGPTL4 CD99L2 NFE2L3 KLF2 CD63 RHBDF1 ATP6V1D PML EPHB2 IFI27L2 UGCG ENC1 MXRA7 TNFRSF10D KRT7 FCGRT ARL4C FTL ZNF185 ADAMTS1 TOX LAMC1 TNFSF15 P4HA2 ZMAT3 PCBP4 NF2 ZSWIM6 PLAU NQO1 LLGL1 CD44 KIF1C TUBA1A SLC9A1 SRGN SP100 CCDC92 LGALS1 PRKCE SLIT2 DST ATP6V0D1 ZFP36L1 MAP1B TMEM158 MAFG TRAM2 SESN2 NAV1 S100A16 MAFF MGAT5 SHARPIN MACF1 DKK3 MLLT11 FAM177A1 PLAUR GABBR2 KMT2C MYH9 GLIPR2 CDH2 BASP1 SLC35E4 LOXL2 S100A11 GPRC5A ADAMTSL1 PITPNA SMPD1 S100A6 NDUFAF8 PRDX5 ADIRF ITGA3 ITGA5 PRRG1 TGFB2 HYAL2 SHC1 CCND1 RNH1 PLEKHB2 PERP SH3BP5 SERPINE1 CYFIP2 GSTM3 CRYL1 SPRED1 GPC1 FTH1 DAB2 SLC26A2 ANO10 DCBLD1 ANPEP DHRS1 PLXNA3 SEMA3F FHL2 HMOX1 PLAT TOLLIP C11orf96 STUB1 THSD4 SPHK1 RGS4 C5orf24 AKIRIN1 IL32 WIPI2 PEA15 DNMBP HMOX2 KIAA0930 CAPN2 SULF2 TSPAN14 SLC39A13 SLFN5 HM13 ZMYND8 OPTN VPS72 APBB2 DNAJC5 FRMD4A GRN CADM3 CPA4 GOLGA8A JPT1 SPATA20 SHFL PHLDB1 CXCL1 POLH TAGLN IGFBP2 CTSB LAMP1 RAC2 TPRG1L BIN1 POSTN CNN2 TRNP1 TMEM132A MCRIP1 PMEPA1 DPYSL2 ADAMTS4 LTBP2 RNF187 ACOX1 EHD1 UGP2 DCBLD2 MCFD2 PEDS1 ZFAND3 TPM2 LPIN2 UQCR11 TP53I3 FLNC SRPX2 STX12 NCOR2 RHOC LYPD1 FRMD6 CD276 DBN1 CD59 CD151 HCLS1 AHNAK2 COL5A2 CLDN11 NAGK APP PXDN MPZL2 MVP PRSS23 ZNFX1 GAS2L1 PDPK1

Column: 43587_2026_1247_MOESM8_ESM.xlsx-CDKN1A__candidates-Unnamed_2
Genes (172): ISG15 GRN IGFBP2 STX12 NDST1 G0S2 FAM177A1 NAGK MAFF MYH9 ZNFX1 ACTN1 SH3BP5 SLC16A3 SPRED1 ANTXR2 SAMD4A ECSCR PXN ITGA2 LOXL2 KATNAL1 PMAIP1 TTYH3 PLXNA2 S100A16 RASSF3 PCYT1A ANXA2 ADAMTS1 PFKFB3 CITED2 EPHA2 CDKN1A PRSS23 NAV2 PAM LAMB2 C5orf24 PLOD1 SRPX VAT1 OPTN NECTIN2 HMOX1 FRMD6 PITPNA PRNP TGFB2 SLC20A1 KLF6 S100A10 FNDC3B SGK1 C11orf96 JUN GAS2L1 STUB1 GABARAPL1 ATP6V1D PTPN1 IL32 DAB2 SP100 TNFRSF10B CAPN2 PLK3 LAMP1 ASAP1 PEAR1 CTSB UGCG HM13 ANGPTL4 MXRA7 UGP2 SEMA3F MAP1B MGAT5 CD276 DDA1 ADIRF TAGLN GPRC5A PRKAR1A RNH1 KIF1C CD9 ZFAND3 MAFG EHD1 ZFP36L1 MPZL2 MDM2 TRAM2 RNF187 ARMCX3 JAG1 HMOX2 ARL8A QSOX1 TNFRSF10D SRGN PXDN PLEKHG5 CD63 PEA15 ADAM19 S100A11 CD151 ZMAT3 SERPINE1 PLAUR SESN2 FRMD4A SMURF2 SH3BGRL3 TGFBR2 PXDC1 HIC1 POSTN ICAM2 PMEPA1 DBN1 PHLDB1 MMP1 THSD4 RTN4 HPCAL1 LPIN2 PML TMEM181 TPRG1L PLAT PLOD3 SULF2 CCND1 PERP RRM2B SMAGP CD59 FLNC ITGA3 LRP10 PLK2 SPHK1 ITGA5 ADAMTS4 EXT1 S100A6 SHC1 SERINC3 PLIN2 KLF2 RAB32 SLFN5 ATP6V0D1 MYL6 AKIRIN1 NCOR2 SLC9A1 ERCC1 MAP1LC3B TUBA1A HYAL2 FLNB SLC38A2 ZSWIM6 FADS3 SLC35E4 RHOC PLEKHB2

Column: 43587_2026_1247_MOESM8_ESM.xlsx-CDKN1A__candidates-Unnamed_7
Genes (608): SET PPA1 SELENOW CYP1B1 BAZ1A NOP58 ZFP36 GNG11 ACTN1 PGF KLF6 GADD45A TSPO THBD PTBP1 PTMS IFITM2 RFTN1 CTSA ARLN BCAR1 TMEM47 SAV1 GPX3 SUN2 HLA-DPB1 MCAM CSRP1 NFE2L2 XBP1 RAMP3 EMP1 SEC61B BEX3 TOMM20 SPARC IL6 S100A4 JAG1 ANXA2 SLCO2A1 MYL12A FSTL1 NPM1 PABPC1 SBDS SOX18 LGMN DSTN C11orf96 COX7A2 MGP RAB11B VAMP5 GBP1 CLEC2B PRMT1 NANS FOSL1 MIDN ITGA5 HSP90AA1 CYB5A LOXL2 PEA15 ACKR1 BST2 SUB1 MIF TNIP1 NNMT ERO1A SERPINH1 CELF2 GNG5 MAP2K3 PLAUR CD151 SERPINB9 IGFBP7 TXN IER2 CST3 PGRMC1 HLA-B HES1 FILIP1L MCTP1 VCAN TSC22D3 ARPC3 PTTG1IP SLC39A1 CEBPB RELB MYL12B PPIA ID3 NFKB2 FLNA IL15 THBS1 SLC43A3 CLIC1 SPSB1 BMX NAP1L4 PMAIP1 SYNPO YBX3 MYO1E VCAM1 TFPI AQP1 TIFA PGK1 ITPR1 PRNP HLA-E MPZL2 TLNRD1 SLC75A1 ADAMTS9 RAN PTGS2 CRIM1 MYC VEGFC EEF1B2 S100A16 ACVRL1 BCL6 TMTC1 MAT2A IL4R SEMA3F TAPBP ARF4 SLC2A3 CAVIN1 ATF3 UAP1 KLF9 SOCS2 PKM CNDP2 MMRN2 TMSB10 RHOC FOSL2 CRIP2 ACTG1 KCTD12 DYNLT1 NRP1 CAV2 RNF19B TNFAIP2 KLF7 PLAT HLA-DQA1 MYDGF DUSP5 ARPC5 LAP3 ZFAND5 ARRDC3 AMD1 COL18A1 ARID5A HSP90AB1 GJA5 HYAL2 PECAM1 KITLG DDIT4 ZNFX1 B2M MYOF MED24 PALLD FGF2 MYO1C SERTAD1 TCN2 RHOB ZFP36L1 PRSS23 HSPB1 SERF2 DDX21 BMP6 HSD17B12 DAPK3 HLA-DPA1 IER3 IGFBP6 SDCBP GRPEL1 ADIRF TNFRSF1B TNFSF10 DNAJA1 ICAM1 HRH1 CD74 CLU HAPLN3 PRDX1 TAGLN2 PPP1R15B IFI6 TNFAIP1 SERPINB1 CASP4 GSN HSPA5 RNH1 CLEC14A STAT5A ADAM15 EFNA1 NUCLEOLIN FAM43A TPM4 S100A13 CHMP4B LDLR TLL1 SOX17 SYNJ2 HLA-DRB5 ADAMTS4 GADD45B FOSB RELL1 GNB2 MAPRE1 ARPC1B VASP CHIC2 UGCG ANXA1 ITGB4 SPRY1 BAG3 BCR SQSTM1 SELENOS SRSF3 P4HB ALCAM GLUL LACTB CFL1 SEMA6B BACE2 PPP1R14A OTUD4 CD40 PNRC1 NR4A1 FBLN2 CHCHD2 NDRG1 CD63 SRGN SDF4 TUBGCP2 SSR3 TACR1 EMP2 CCL2 TERF2IP PDLIM5 PVR BTF3 C2CD4B ADGRG1 ZC3H12A CANX SLC16A3 PDLIM1 MCL1 PTGIS RAB21 TFPI2 PSMB8 PMP22 TES ACKR3 EGR1 TINAGL1 SLCO4A1 SERPING1 SOCS3 RAMP2 GSTP1 S100A6 PLPP3 GMFG TPI1 GNAI2 SELE PDLIM3 LTBP4 COX17 VMP1 TIPARP RALGDS GUK1 ARL5B PSAP LDHA BSG MSN CALD1 VWF RPN2 TCIM NFKB1 ATF4 PTMA SRSF9 CAPNS1 CCDC3 CD59 ACTB TIMP2 CXCL3 PGRMC2 ECE1 BCAM GABARAPL2 SMAD7 IFI27 CD81 F2R CYCS ARL6IP5 GAS6 ATP2A2 CCNI ITPRIP CX3CL1 SPRY4 HSPA1A TMED9 SERBP1 LAMP1 RND1 TNFRSF10D SELENOM EVA1C BTG2 HIVEP2 LITAF VIM ITPKC JUN CPE RNASE1 S1PR1 BIRC3 FAM107A ISG20 TUFM HIF1A CXCL12 CYB5R3 SGMS2 SULF1 CNKSR3 GAPDH CPXM2 PCBP1 PGAM1 HLA-F CSRNP1 CAV1 SERPINE1 CFLAR HSPA8 IER5 ATP1A1 ATP5MC3 YBX1 MAP3K8 APOL1 IL33 PSMB9 LMNA IGFBP4 SNAPC1 HEBP1 YWHAB SBNO2 NFKBIA CEBPD EMP3 RGS3 ZNF385D SPCS2 KLF2 CCT3 IFITM3 UPP1 CALM1 DNAJB9 CALR PROCR PLVAP EIF3I PSMA7 PNP CSF3 NFKBIZ RACK1 ELL2 SAT1 VPS28 OSMR ICAM2 GBP4 CTNNB1 NAMPT CTSB INSIG1 APLP2 ARHGDIA ARHGAP26 ITGA2 TOP1 TMBIM1 IL32 CDC42EP3 NES SELP JUND FN1 PELI1 BCL3 WLS PKIG STOM A4GALT CD9 TCEAL9 HSP90B1 SLC25A25 EGFR BHLHE40 TUBB4B PLK3 TUBB JUNB JAM2 MAST4 IGFBP3 HLA-DQB1 HSPA9 SRP14 MX1 FBLIM1 B4GALT1 MALL BMPR2 DUSP1 TUBA1B UBB CMIP SLC3A2 S100A11 TAP1 TMED10 SSB PERP SRPX LMO2 RTN4 TM4SF1 ADAMTS1 SH3BGRL3 HLA-DRB1 IFNGR2 ITM2A MYLK BTG1 COTL1 FNIP2 S100A10 PIGF HLA-DRA ATP5F1B MAFF RCAN1 MARCKS GCH1 PDIA3 TNFRSF1A LRRC32 TNFAIP3 RGCC HBEGF CXCL1 NCOA7 ITGB1 FOS SOX7 SAMD4A ENO1 SARAF LY6E CDKN1A GMDS UBC SLC30A7 RAB27A LGALS1 ITPR2 COL4A1 SPARCL1 IGFBP5 IGFBP2 CD83 ETS2 ID1 EDN1 IL6ST CD55 ARPC2 HLA-C ABI3BP SWAP70 NR4A2 UBE2B MYADM PPIB CCNL1 SERPINE2 STC1 EPB41L3 EIF2S2 CTSL TSC22D2 IRF1 PPP1R15A HMGB1 AKAP13 GIMAP4 PLPP1 EEF2 EHD4 ELOC CTSZ TNFRSF10B MYL6 GBP2 CD93 FAM3C CA8 UBA52 COL8A1 HES4 PFDN2 SLC4A7 TPM3 WTAP HDGF EIF4G2 GJA1 APOLD1 VDAC1 DEPP1 POMP FOXC1 KLF10 PIM3 BTG3 TGM2 TKT ZPR1 KDM6B TIMP1 HLA-A AKAP12 PFN1 C1R ESAM CSF1 ZFP36L2 ZYX EIF1 HNRNPF NEDD9 VEGFA EFHD2 HSPG2 MET ARID5B KLF4 IL1R1 GSTO1 ITM2B ABCF1 ENY2 CXCL2 CCDC85B

Column: 43587_2026_1247_MOESM8_ESM.xlsx-CDKN1A__candidates-Unnamed_12
Genes (1075): STAT5A ARAP2 WLS ITM2A SMAD7 VEGFC CDC42EP3 PELI1 HAT1 BHLHE40 PLSCR1 CHSY1 TRIM22 SRSF2 NFKBIZ TNFRSF10D NAMPT ZNRF1 SIN3A ITPKC NMD3 CD46 AMOTL1 GFOD1 HLA-DPB1 ZNF521 BCR VCL FLNB LPAR6 APBB2 CDC50A NECAP2 ID3 TMOD3 IL18R1 MAP3K8 ANXA11 PML LAP3 ARHGEF12 FYN ARF1 EVA1C RNF11 TNS2 MAFF CA8 SVIL ZC3H7B GNG12 HNRNPA2B1 BIRC2 TMEM165 ABHD5 RAD21 SERPINB9 ATRX HEG1 CAVIN2 IVNS1ABP FNBP1 TPM4 CEBPD CPT1A PRNP SEMA3F ENY2 ATN1 SOX7 NNMT ARL5B CPXM2 JUNB ZBTB7A PHF10 TRIM28 ELL2 SCARF1 CLEC2B CNOT12 ITPRIP HSP90AA1 TAPBP IER3 LRP10 PXDC1 CLIP1 SP1 BNC2 MINK1 RGS16 FOXO3 FLT1 CCNT1 MAPKAPK2 PLCB4 GNA11 RSAD2 ADAMTS9 HBP1 HLA-E ATF6 TNFRSF1B NR4A2 NAP1L1 DENND3 HIVEP1 TM6SF1 BRD2 LY6E SLC25A25 UBC TMEM248 IRF3 PGRMC1 SNTB2 CPNE2 FBLN2 ARHGAP23 RRAGC MYO10 SEMA6B USP36 MAP2K1 KRAS CAMK1D ZNF217 SERPINH1 SHISA5 SERTAD2 DNAJB1 HTRA1 HLA-B VMP1 FYTTD1 TANC1 NR2F2 STAT3 PURB TLNRD1 MAP3K2 MYLIP KMT2E ASXL2 KIF5B NAB1 NEDD9 TRIB1 SMAD3 DIS3 SPARCL1 INTS6 PDGFB BNIP3L IFI6 C2CD4B MKNK2 INSIG1 IDI1 ADGRL2 DLC1 KLF11 PTBP1 THBS1 MCL1 TRIM56 HAPLN3 ACTN4 UVRAG CCNY CPD CTNNAL1 TAGLN2 TM4SF1 ADAMTS1 BTBD7 ARPC1B ATP6V1E1 LMO4 CSRP2 COPA CCNI GSN COQ10B MGAT4A CYYR1 SPATS2 ESAM MYH9 VEZF1 FAM107A PREX2 IL13RA1 GADD45A LMCD1 YBX3 CDH5 SRPX BRAF PRSS23 EEF2 ITPK1 MCTP1 SERPINE1 MT1M PPP2R5A MT1X ITGB1 CCND1 TP53 TXLNG MAP3K14 TOB2 CAVIN1 HIVEP2 VPS13A FNDC3B IL6ST TCP1 IER5 SSH1 TPM3 PPTC7 ZYX EP300 IL4R STAT1 SERINC3 RBL2 BCL6 TIAM1 EOGT PTPN12 THSD7A PDK4 SF3B2 HLA-DQB1 EHD1 ATP1A1 WNK1 HSPA1A CDC27 RNF138 PABPC1 WWTR1 PTGIS SRSF1 KDSR ANKRD11 RASA2 NR4A1 JUND ENTPD1 JMJD1C IFI44L MPZL2 DYRK1A STAT5B ASAP2 ABL1 VIM BCLAF1 ITPR1 TBPL1 MYC TMCC3 FKBP5 KCTD12 NCOA7 RTN4 PMEPA1 CCDC50 FAM171A1 EMP1 JAG1 PRKCH PDLIM1 MYO1C MYADM SPOP CSF1 PTPRB SELE ERO1A DIAPH1 PTMS HSPA1B PALMD SPRY4 TIMP2 KLF2 PRKD3 MCF2L PPP2R1B KLF7 ELOVL5 CAV1 FAM110D SLFN11 TNIP1 CHD4 ITGB4 AQP1 TCN2 WTAP ATF4 IRF2BPL PCBP2 ELOVL7 TSC22D3 SMAD5 DAB2IP TNFRSF10B SOS1 ZFAND5 SOX18 NRP1 MMRN2 TSC22D1 ITPKB MAP2K2 VSIR NFIB MAGT1 SELP CLIC2 RELA RALGAPA2 DNAJC21 TPD52L1 HIPK3 SIK3 MTPN DDB2 KCMF1 GALNT15 FAM241A ELF4 SIN3B THBD SKIL PEA15 HIF1A CPE ARF6 MORC3 FAM43A CRIM1 BRD7 CASKIN2 STK24 YY1 HK1 IL6 S1PR1 CDC42EP4 MARCKS BMPR2 OGT IGF2R PLOD2 PLAT TCF7L2 PLEKHA1 CBX4 HIPK2 WDR26 SLK SRGN RNF10 TNFAIP2 TM4SF18 HECA DENND4A ATXN10 TCF4 CBX3 SUMO3 COL4A1 PAM EPB41L4A DHX9 SH3BP5 STK4 TLE3 RND1 RNF122 AHCYL1 PI4KB PLXND1 FCHSD2 FBXO11 MAPK1 CCNL1 NEDD4 CD55 CLU BCAM ACTG1 SYNJ2 RBBP6 FAM167B FKBP9 ATF3 PPP2CB ABL2 LUZP1 ITGA6 GNS SLCO4A1 TNFSF10 SIRT1 SIAH1 SLC30A7 MYRIP MLKL ROBO4 RAP1B GRB10 NOTCH1 MAFK ANKRD50 HNRNPU ARID1A SRSF7 TOPORS GOLPH3 GJA1 LDHA NASP TMBIM1 FGFR1 ENPP2 TRA2B LATS2 LRRFIP1 TNFAIP1 NCOA1 PITPNC1 FGD5 IGFBP4 HLA-DRB1 PKN1 FEZ2 RALGDS EIF1 RHOU GIMAP7 EWSR1 IGFBP3 DDX3X ABCG1 FERMT2 BNIP2 UBE2D3 PBX1 PFDN2 PPP1R15A NRN1 FOS SPNS2 STK38L LXN ASXL1 RBMS3 AHR STAT6 TM9SF3 TP53BP1 PIP5K1C FURIN TXLNA RRN3 RAB35 IFRD1 LITAF ELL TNFRSF10A SYNE2 TGM2 PTPN1 COL4A2 RNASE1 EGLN1 BCL10 SRSF4 CALCRL CREBBP DNTTIP2 VCAM1 IL33 GCA TNFRSF1A NCOR2 NUAK1 ETV6 NXPE3 KDM6B CANX PLPP3 GTF2B UPP1 CYP1B1 PARP14 EIF4H IFNGR2 ZBTB10 CD74 HSPH1 ZFP36L2 SASH1 KMT2A VWF LRRC8A SLC4A7 HHEX EPB41L3 VWA1 CXCL2 PVR TIE1 UBL3 MTRF1L CLIC4 KLF10 ATOH8 EXT1 PPM1D IER2 ZCCHC2 ABCC4 GPATCH2L RAF1 EIF4G2 NFKB2 ACVRL1 MAPK14 PDPK1 CFH RELB POSTN JCAD ENAH PSMB8 SAV1 MAPK1IP1L PRCP ECE1 IFI44 NUP58 FN1 YME1L1 CMIP DUSP5 BTBD1 ABLIM1 CPEB2 SERPINB1 ASRGL1 EIF4G1 TXNIP HLA-C ASAP1 NEURL1B RAPGEF4 ZFAND3 KLHL24 ZC3HAV1 MX1 FUS B4GALT5 REL AZIN1 SWAP70 IRF1 BTG2 IFI16 ARID4B COTL1 CTR9 PIK3C2A IQGAP1 CDKN1C SPSB1 RRBP1 PEBP1 TMEM70 PLXNA2 RECQL RNF144B CCDC85B ERG LHX6 CARHSP1 ETS2 HNRNPC CEMIP2 TYK2 SOCS5 SAFB2 TIPARP USP12 MOB1A ATXN2L CCL2 CRY1 CSRNP1 CYTH1 CSNK1D FOSL2 SNRK ZSWIM6 POLR2A HDAC1 DCP1A ITPR2 PFKFB3 TXNRD1 ATP11C TIMP3 PON2 ATP8B1 SBNO2 KLF9 BZW1 CX3CL1 CRK CYB5R3 TRIB2 A4GALT GIMAP8 RAPGEF5 ING1 PRKD2 TMTC2 BST2 PTPRM PPP1R18 DLL4 FSTL1 CSNK1A1 TP53BP2 EHD4 NOL4L LRRC32 NET1 UBE2J1 STX12 LACTB DNAJB6 SOX17 TEAD2 DUSP6 IRF7 SMURF2 PMP22 KBTBD2 SPAG9 AHDC1 FBXO31 YPEL2 EIF5 MXI1 HES1 HNRNPL PCGF2 CD59 SLC20A1 IL15 AFF1 SLC71A2 MEOX1 NFATC1 JUN ANO2 CELF2 UBA6 SNX9 ACTB SH3BP4 STAG2 COL15A1 LIMS1 B2M ACSL4 MAP7D1 ATP2B4 SHB RB1 RHEB MBNL2 ELF1 F2R PLVAP RASAL2 PNPT1 CD34 FLI1 REST NECTIN2 MOB2 YES1 GNB4 PPP1R10 PANK2 LOXL2 RCAN1 KIAA0040 FOSB EIF2AK2 PLK3 HSPA5 CCNG2 CEBPB EPHA2 HSP90AB1 ZCCHC10 PDLIM5 CDC42SE1 CHD1 ARID5A EGR1 PSME4 SLC16A7 B3GNT5 SPTAN1 ETS1 OSBPL1A ASPH IGFBP7 AFAP1 ADAM15 TINAGL1 GRAMD1A CNKSR3 SQSTM1 SUSD6 DAPK3 YPEL3 CADPS2 JAK2 SLFN5 DGKH JMJD6 MTMR9 ARHGEF3 PPP1CB EPS8 SERTAD1 ABI1 NFAT5 PRKAR1A TBC1D15 DNAJB4 CAPNS1 ETF1 KPNB1 SYNPO TGFBR2 TMEM181 PCF11 CASP10 RLIM PLEKHB2 ITGB5 DOC2B RAB27A RIPOR1 ITGA5 OSMR ITGAV GNAQ BAG3 AMOTL2 RILPL2 CD82 RELL1 ZC3H12A RAB21 APOL1 OPTN MAP3K7 HSPA8 TRIP10 SPIN1 PPP4R2 PNPLA2 SPRY1 GIMAP6 ITPR3 SH3GLB1 TMTC1 GADD45B CTTNBP2NL PTPRG CHORDC1 TJP1 MAP2K3 SEMA6A NUCB1 DDX5 LTBR YWHAG GNA13 UGCG HRH1 RBMS2 SAMHD1 MAGI1 LIMS2 XAF1 IFIT3 SERBP1 PIK3C2B NFATC2 MCMBP MAP1LC3B WBP11 CHMP4B IL15RA STARD4 MVP WAC HDGFL3 NTN4 LDLR TACC1 CYLD SEC14L1 ZFP36 PDCD10 MYCBP2 NOSTRIN PKP4 GSE1 ICAM2 ACTN1 BAZ1A XRN2 MYOF GCH1 IFIH1 ADIRF FOXO1 HLA-DRA PER1 ELOC CD93 PLK2 KIAA1217 C11orf96 PCDH17 CREBRF TBC1D9 ARID1B DPYSL2 MAT2A UAP1 TOP1 NUFIP2 GABARAPL1 SIK2 ACKR1 PNPLA8 BACE2 TCIM PSEN1 DNAJA1 SMG1 TFG MCAM PECAM1 MSX1 PIM3 AFF4 ELF2 MGP FSCN1 BIRC3 ARHGAP31 ARID5B DUSP1 TAOK2 AAK1 MSN CFLAR WSB1 GRK5 MED13L NDRG1 UBTD1 NFE2L2 ITSN2 SOCS2 TEK UBR1 TOR1AIP1 CHIC2 OTUD4 LYST PIK3R3 GBP2 PDZD2 MEF2D CSNK1E RAB8B ABCF1 SDCBP PHLDA1 PPP2R1A RND3 DLL1 ARL13B GULP1 SEMA4C LIFR MAP3K6 RGS3 RAB5A C2CD2 LMO2 ZNF267 ARRB1 CMTM6 IRF2BP2 MEX3C GBP4 XPO1 NFKBIA BCL2L1 LIMCH1 BRD4 PPARG MXD4 PPP1R15B LASP1 EDN1 ANXA1 MAST4 CBLB PLAUR CDK17 ZNFX1 MFHAS1 USP7 EPAS1 LRRC8C STOM PXN ARRDC3 DDX21 TRIP12 RAMP3 CTNNB1 RBPJ ARHGAP26 MCU MT1E TEAD1 APOLD1 PRRC2A PHACTR2 XBP1 AKT3 SHROOM4 GATA2 TNFAIP3 FAM193A HSPG2 MAP3K11 ENG TSHZ1 CLEC14A FOXC1 ADGRG1 RYBP NUP98 UCK2 MEIS2 RASSF1 VASP BCL6B HBEGF ABCB1 PDCD4 PITPNB ADGRG6 PBRM1 PAK2 TSC22D2 ANKRD17 SUPT6H BCAR1 CDKN1A ERRFI1 CCDC69 GBP1 SOCS3 H6PD LAMA5 ACER3 DEPP1 IPO7 LMNA IFITM2 ALCAM FNIP2 CASP4 IL32 ID1 NFKB1 CD40 MYO1E OAZ2 SORBS2 SKI FLNA FGF2 EPHA4 PTTG1IP RBMS1 INSR ID2 HSPB1 LEPR ADGRL4 ZFP36L1 PGK1 DDIT4 CLEC1A UBR5 RHOB ATP2A2 DDB1 ZNF385D INPP1 KHDRBS1 SGK1 HSPA9 SPARC RNF145 PNRC1 GNAI2 NOLC1 AHNAK PICALM BMP6 PPP2R2A TES MACF1 CDKN1B SLC2A3 JAM2 EFNB2 GNAI3 BCL3 SERTAD3 TAP1 MIDN KLF6 STK40 IFITM3 OPA3 KLF4 IL1R1 BTG1 EIF4A2 KPNA4 ICAM1 MID1 TGFBR3 LSG1 SLCO2A1 SAMD4A
